Source: Rummagene, which extracts columns of genes from supplementary tables. Genes are given as human symbols even where the study used another organism, and not in the table's order.

Genes (9): RPS15, RPS17, RPS19, RPS21, RPS23, RPS25, RPS26, RPS27, RPS5
Column: pone.0183606.s002.xlsx-A-Table_A_Demography_of_the_patients
Caption: as GBSCC, and adjacent control tissue were included in the study (Table A in **S2 File**)  Table A: Demography of the patients. Table B: Enrichment of biological pathways using BIOCARTA, KEGG, Reactome and Gene Ontology (GO:BP) in GSEA portal. Table C: Read counts of raw reads and aligned reads across all samples. Table D: List of genes with deregulated expression having log₂ fold change (CPM values) in each sample and average fold change, red font gene mentioned in text. Table E: Fold change in expression of 37 nuclear and 4 mitochondrial DNA encoded genes in a different set of 10 oral cancer tissue by RT-PCR SYBR green method. Table F: Correlation between FPKM values of CD47 and 31 proliferation marker genes with FDR corrected p-values. Table G: Differentially expressed genes in cell adhesion and related pathways with average fold change. Table H: Expression deregulation of 77 mRNAs regulated by 24 unique miRNAs (some miRNAs target more than one mRNAs). Table I: Fusion events were examined across all samples by Fusion Catcher pipe line. Table J: Fusion events were examined across all samples by Chimerascan pipeline. Table K: Comparison of fusion breakpoint in RNA data (by Fusion Catcher) and translocation breakpoint in DNA data (by Breakdancer) from same tumour tissue. Table L: Comparison of fusion breakpoint in RNA data (by Chimerascan) and translocation breakpoint in DNA data (by Breakdancer) from same tumour tissue. Table M: List of deregulated target genes with known drugs and protein expression in HNSCC samples from Human Protein Atlas. Table N: Comparison of RNA expression in our samples with protein expression in oral cancer samples in TCGA cohort and HNSCC tissues in Human Protein Atlas.(XLSX)  Click here for additional data file

Genes (2114): A2ML1, A4GALT, AACS, AASS, AATF, ABCA1, ABCA2, ABCA3, ABCA5, ABCA6, ABCA8, ABCA9, ABCC4, ABCC9, ABCD1, ABCD3, ABCG1, ABHD17C, ABHD5, ABI3, ABI3BP, ABL2, ABLIM1, ACACB, ACAD8, ACADM, ACADS, ACADSB, ACADVL, ACAP1, ACAT1, ACKR1, ACOT7, ACOT9, ACOX1, ACOX3, ACP3, ACP5, ACSL3, ACSL4, ACSL5, ACSS2, ACTN1, ACVR2A, ADA, ADA2, ADAM10, ADAM12, ADAM19, ADAM8, ADAMTS12, ADAMTS2, ADAMTS4, ADAP2, ADAR, ADARB1, ADCY6, ADCY7, ADCY9, ADGRA2, ADGRE2, ADGRG6, ADGRL2, ADH1B, ADH7, ADI1, ADM, ADPGK, ADRA2A, AFAP1L1, AFAP1L2, AFDN, AGAP1, AGFG2, AGL, AGRN, AGTRAP, AHCYL2, AHDC1, AHNAK, AHR, AIF1, AIF1L, AIM2, AJUBA, AKAP1, AKAP12, AKAP6, AKAP9, AKNA, AKR1B10, AKR1C1, AKR1C2, ALAD, ALDH1A1, ALDH1L1, ALDH2, ALDH3A1, ALDH3A2, ALDH5A1, ALDH6A1, ALDH7A1, ALDH9A1, ALKBH7, ALOX12, ALS2CL, AMFR, AMOT, AMOTL2, AMPD3, ANGPT2, ANGPTL1, ANK2, ANK3, ANKMY2, ANKRD35, ANLN, ANO10, ANXA1, ANXA11, AOAH, AOC3, AOX1, AP5Z1, APAF1, APBB1, APBB1IP, APLF, APOBEC3G, APOC1, APOD, APOE, APOL1, APOL2, APOL3, APOL4, APOL6, APPL1, AQP1, ARB2A, ARHGAP10, ARHGAP11A, ARHGAP15, ARHGAP25, ARHGAP27, ARHGAP30, ARHGAP32, ARHGAP4, ARHGAP45, ARHGAP5, ARHGEF1, ARHGEF10, ARHGEF26, ARHGEF28, ARHGEF9, ARK2N, ARL1, ARL4A, ARL4D, ARLN, ARMCX3, ARPC1B, ARRB2, ARRDC2, ARRDC4, ARSD, ASAP1, ASAP3, ASB8, ASPM, ASPN, ATAD2, ATAD3B, ATF5, ATOX1, ATP13A3, ATP13A4, ATP1B1, ATP1B3, ATP6V1C1, ATP6V1C2, ATP8B1, ATP9A, ATPAF1, B2M, BACE2, BAG1, BAIAP2, BAK1, BARX2, BASP1, BATF2, BAX, BBS2, BCAT1, BCAT2, BCL11B, BCOR, BEX4, BGN, BICD1, BICDL2, BID, BIN1, BIN2, BIRC3, BLNK, BLVRB, BMAL1, BMF, BMP1, BMPR1A, BNC1, BNC2, BNIPL, BOC, BRCA1, BRCA2, BRMS1, BSPRY, BST2, BTG1, BTN2A2, BTN3A1, BTN3A2, BTN3A3, C1QB, C1QC, C1orf115, C1orf116, C1orf21, C3AR1, C6orf132, CA2, CA5B, CAB39L, CACHD1, CACNA2D1, CADM4, CADPS2, CALML3, CALU, CAMSAP3, CAP1, CAPG, CAPN5, CAPNS1, CAPRIN2, CARD16, CASP1, CASP4, CASP7, CASP8, CAST, CASZ1, CAVIN2, CAVIN3, CBLB, CBR1, CBX3, CBX7, CCDC146, CCDC149, CCDC6, CCDC71L, CCDC80, CCDC88A, CCDC88B, CCDC9B, CCL18, CCL28, CCL4, CCL5, CCM2, CCND1, CCNF, CCNG1, CCNG2, CCR1, CD14, CD2, CD274, CD276, CD300A, CD34, CD36, CD38, CD4, CD40, CD47, CD48, CD53, CD55, CD6, CD83, CD84, CD86, CD9, CD96, CDC14B, CDC25B, CDC42BPG, CDC42EP1, CDC42SE2, CDC50B, CDH11, CDH3, CDIP1, CDK14, CDK6, CEACAM1, CEACAM5, CEACAM6, CEBPB, CEMIP, CEMIP2, CENPE, CENPF, CEP170, CEP68, CERCAM, CERS4, CES2, CFD, CFL1, CFL2, CGAS, CGN, CGNL1, CHCHD10, CHI3L1, CHL1, CHMP4C, CHMP5, CHP1, CHPT1, CHRDL1, CHST11, CHST15, CHST2, CIAO2A, CIITA, CILK1, CIPC, CIRBP, CIT, CITED2, CKAP2, CKB, CKS2, CLCA4, CLCN3, CLCN7, CLDN4, CLDN7, CLEC14A, CLEC2B, CLEC7A, CLIC3, CLINT1, CLMN, CLOCK, CLU, CMPK1, CMPK2, CMTM3, CMTM4, CMYA5, CNDP2, CNFN, CNKSR1, CNKSR3, CNN1, CNN3, CNNM3, COBL, COBLL1, COL12A1, COL14A1, COL16A1, COL1A1, COL27A1, COL3A1, COL4A1, COL4A2, COL4A5, COL5A1, COL5A2, COL5A3, COL6A3, COL7A1, COL8A1, COLGALT1, COQ8A, CORO1A, COTL1, COX7A1, CPE, CPEB3, CPED1, CPNE3, CPNE8, CPPED1, CRACDL, CRAT, CRCT1, CRIP2, CRNN, CRY1, CRY2, CRYAB, CRYBG2, CRYBG3, CRYL1, CSF2RB, CSGALNACT2, CSPG4, CSTA, CSTB, CTDSPL, CTHRC1, CTIF, CTNS, CTSC, CTSD, CTSF, CTSH, CTSL, CTSS, CTTNBP2, CUEDC1, CUL3, CX3CL1, CXCL1, CXCL10, CXCL11, CXCL12, CXCL13, CXCL16, CXCL17, CXCL8, CXCL9, CXCR2, CXCR4, CXCR6, CYB561, CYB5A, CYB5R4, CYBA, CYBB, CYBC1, CYBRD1, CYFIP2, CYP27A1, CYP4B1, CYRIB, CYSRT1, CYTH4, CYTIP, DAAM2, DAG1, DBI, DCAF11, DCAF6, DCAKD, DCBLD1, DCBLD2, DCK, DCLK1, DCXR, DDAH1, DDAH2, DDHD1, DDIT4, DDR2, DDX11, DDX39A, DDX60, DDX60L, DEAF1, DEDD2, DENND11, DENND3, DEPTOR, DHCR24, DHRS3, DHX58, DIAPH2, DIO2, DIPK2B, DIS3L, DIXDC1, DLC1, DLG3, DLGAP4, DMD, DMTN, DMXL2, DNAH17, DNAJB4, DNMT1, DOCK1, DOCK10, DOCK2, DOCK8, DOCK9, DOK2, DOK4, DOP1B, DPP3, DPP7, DPT, DPY19L3, DRAM1, DRAP1, DRC9, DSE, DSN1, DTNA, DTX3L, DTYMK, DUOX1, DUOX2, DUSP5, DYNLL2, DYNLT3, DYRK1B, E2F3, EBF1, ECH1, ECHDC2, ECM1, ECM2, ECT2, EDEM2, EDNRB, EEA1, EEF2K, EEIG1, EFEMP1, EFHD2, EFNA1, EFNB1, EFS, EHBP1, EHD3, EHF, EIF2AK2, EIF3L, EIF4A3, EIF4B, EIF4E3, EIF4EBP2, ELF3, ELF4, ELF5, ELN, ELOVL6, EMCN, EML4, EMP1, EMP2, ENDOU, ENPP4, ENTPD5, ENTPD7, ENTR1, EPB41L1, EPDR1, EPHA2, EPHB2, EPHB6, EPHX1, EPHX2, EPN2, EPS8, EPS8L1, EPS8L2, EPSTI1, ERAP2, ERBB2, ERBB3, ERGIC1, ERMP1, ERRFI1, ESRP2, ESYT2, ETFDH, ETNK2, ETS1, ETV7, EVI2B, EVPL, EXD2, EXPH5, EZH2, F13A1, F2RL1, F8, FABP4, FAM107A, FAM110A, FAM114A1, FAM117B, FAM13A, FAM219B, FAM3D, FAM78A, FANCD2, FANCG, FANCI, FAP, FASN, FAT4, FBLIM1, FBLN1, FBLN2, FBLN5, FBXL17, FBXL7, FBXO32, FBXO34, FBXO6, FBXW4, FCER1G, FCGBP, FCGR2A, FCGR3A, FCHSD2, FEN1, FERMT2, FERMT3, FEZ1, FGD2, FGD3, FGD5, FGD6, FGF7, FGFR1, FGFR2, FGFR3, FGFRL1, FGGY, FGR, FHL1, FHOD1, FKBP15, FLG, FLNA, FLNC, FLRT2, FLRT3, FMNL1, FMNL2, FMNL3, FMO2, FN1, FNBP1L, FNDC1, FNDC3B, FOSL1, FOXC1, FOXN2, FOXN3, FOXO4, FOXP1, FOXP2, FPR3, FRAS1, FRY, FSCN1, FST, FSTL3, FURIN, FUT2, FUT3, FXYD5, FYB1, FYCO1, FYN, FZD4, FZD7, GABARAPL1, GALE, GALNS, GALNT18, GALNT6, GAN, GAREM1, GAS7, GATM, GBE1, GBP1, GBP3, GBP4, GBP5, GBP6, GCA, GCNT3, GFOD2, GFPT2, GFRA1, GGT5, GGT6, GGTA1, GID4, GIPC1, GJC1, GK5, GLA, GLCE, GLIPR1, GLRX, GLS, GLTP, GM2A, GMDS, GMFG, GMIP, GMPR, GNA11, GNA12, GNAS, GNL3, GNPDA1, GOLGA4, GOT1, GPC3, GPC4, GPD1L, GPHN, GPR137B, GPR153, GPR183, GPR68, GPRC5B, GPRC5C, GPRIN3, GPT2, GPX3, GRAMD1A, GRB10, GREM1, GRHL1, GRHL3, GRPEL2, GSAP, GSDMD, GSDME, GSN, GSR, GSTA4, GSTM3, GSTM4, GSTO1, GTF2IRD1, GUCY1B1, GZMB, H1-2, H1-3, H1-5, H2AC11, H2AC12, H2AC13, H2AC14, H2AC16, H2AC21, H2AC4, H2AC8, H2AX, H2AZ1, H2BC11, H2BC12, H2BC13, H2BC14, H2BC15, H2BC17, H2BC18, H2BC3, H2BC5, H2BC9, H3C10, H3C11, H3C12, H3C2, H3C3, H3C4, H3C7, H3C8, H4C13, H4C2, H4C4, H4C9, H6PD, HACE1, HADH, HAPLN3, HAVCR2, HCK, HCLS1, HDAC5, HEBP2, HECTD1, HELLS, HELZ2, HEPHL1, HERC5, HES1, HGF, HGSNAT, HIBCH, HIF1A, HINT3, HIPK2, HK3, HLA-A, HLA-B, HLA-C, HLA-DPA1, HLA-DQA1, HLA-DRA, HLA-DRB1, HLA-F, HLF, HMCN1, HMGB2, HMGB3, HMGCS1, HOMER2, HOOK1, HOOK2, HOPX, HPGD, HPRT1, HS3ST1, HSH2D, HSPA4L, HSPB1, HSPB8, HSPH1, HTATIP2, ICAM1, ID4, IDH2, IDO1, IER5, IFI16, IFI27, IFI35, IFI44, IFI44L, IFI6, IFIH1, IFIT1, IFIT2, IFIT3, IFIT5, IFITM1, IFITM3, IFNAR2, IFNGR1, IFT25, IGF1, IGF2, IGF2BP2, IGFBP3, IGFBP5, IGFBP7, IGSF10, IGSF6, IKBIP, IKBKE, IKZF1, IKZF2, IL10RA, IL17RC, IL18R1, IL1B, IL1RN, IL20RA, IL24, IL2RA, IL2RB, IL2RG, IL32, IL4R, IL6ST, IL7R, IMPDH1, IMPDH2, INF2, INHBA, INPP1, INPP4A, IQANK1, IRF1, IRF7, IRF8, IRS1, IRS2, IRX3, ISG15, ISG20, ISOC1, ITGA1, ITGA3, ITGA4, ITGA5, ITGA6, ITGA7, ITGA9, ITGAE, ITGAL, ITGAV, ITGAX, ITGB2, ITGB6, ITGBL1, ITIH5, ITK, ITM2A, ITM2C, ITPR2, ITPR3, IVD, JADE1, JAK3, JAM2, JAM3, JDP2, JPH2, JUND, KALRN, KANK2, KANSL1L, KAT2B, KAT6B, KAZN, KCNJ15, KCTD1, KCTD3, KDM7A, KIAA0232, KIAA1143, KIAA1217, KIAA1671, KIF1C, KIF20B, KIF21A, KIF21B, KIF26B, KIFC3, KIRREL1, KITLG, KLF3, KLF4, KLF5, KLF7, KLF8, KLF9, KLHDC8B, KLHL5, KLHL6, KLK11, KLK13, KLK5, KLK6, KMT5A, KNL1, KNSTRN, KNTC1, KPNA2, KRCC1, KREMEN1, KRT13, KRT14, KRT15, KRT17, KRT19, KRT4, KRT78, KYNU, LACTB, LAIR1, LAMA2, LAMA3, LAMB1, LAMB2, LAMB3, LAMC2, LAMP3, LANCL1, LAP3, LAPTM5, LARP1B, LAT2, LCK, LCP1, LCP2, LDAF1, LDB2, LDHA, LDHB, LEPR, LGALS1, LGALS9, LGR4, LHFPL2, LIFR, LILRB2, LILRB4, LIMA1, LIMCH1, LIMD2, LIMK1, LIMS1, LIN7C, LIPA, LIPH, LITAF, LLGL2, LMBRD1, LMCD1, LMNB1, LMO4, LMO7, LMOD1, LNX2, LONRF1, LOX, LOXL2, LPAR1, LPCAT1, LPCAT2, LPIN1, LPL, LPXN, LRATD1, LRATD2, LRIG1, LRP10, LRP12, LRP3, LRP5, LRP6, LRRC15, LRRC8C, LRRC8D, LRRFIP2, LTBP1, LTBP3, LTBP4, LUM, LUZP1, LY6E, LYN, LYPD3, LYRM7, LYVE1, MAB21L4, MACC1, MAD2L2, MAFB, MAGI1, MAGI3, MAL, MAL2, MALL, MAMDC2, MAML3, MAN1C1, MANSC1, MAOA, MAOB, MAP1A, MAP1LC3A, MAP2, MAP3K1, MAP3K9, MAPK3, MARCHF1, MARCKSL1, MARVELD1, MARVELD2, MAST4, MASTL, MATN2, MB21D2, MBNL3, MCCC1, MCF2L, MCM2, MCM4, MCM5, MCM6, MCM7, MCUB, MDFI, MDFIC, ME1, MEAK7, MECOM, MEF2C, MEFV, MEGF6, MEIS1, MFAP2, MFAP4, MFHAS1, MFSD6, MGLL, MGP, MGST2, MGST3, MIA3, MICAL1, MICAL2, MID2, MIIP, MIMS2, MINDY1, MINPP1, MIPEP, MITF, MKI67, MKNK2, MLKL, MLYCD, MMAB, MMP1, MMP10, MMP12, MMP13, MMP14, MMP3, MMP9, MMRN1, MMRN2, MMUT, MNDA, MNMIP1, MOB3A, MOB3B, MPC1, MPC2, MPDZ, MPP7, MPST, MPZL3, MRGBP, MRPL13, MRPL14, MRPS23, MRPS6, MRTFB, MS4A7, MSANTD3, MSN, MSR1, MSRB1, MSRB3, MT-ATP6, MT-ATP8, MT-CO1, MT-CO2, MT-CO3, MT-CYB, MT-ND1, MT-ND2, MT-ND3, MT-ND4, MT-ND4L, MT-ND5, MT-ND6, MT1X, MT2A, MTFR1, MTFR1L, MTHFD1L, MTHFD2, MTMR10, MTURN, MTUS1, MUC15, MVK, MX1, MX2, MXI1, MYBL2, MYH11, MYH14, MYL6B, MYL9, MYLIP, MYO10, MYO1B, MYO1F, MYO1G, MYO5A, MYO5B, MYO6, MYO7A, MYO9B, MYRIP, N4BP3, NAAA, NADK2, NAV1, NBEA, NBPF1, NCAPD2, NCAPG2, NCCRP1, NCF2, NCF4, NCK2, NCKAP1L, NCOA1, NCOR2, NDE1, NDRG2, NDUFS1, NEBL, NEMP1, NEO1, NETO2, NEXN, NFE2L2, NFE2L3, NFIA, NFIB, NFIC, NFIX, NFKB2, NFKBIE, NHERF1, NHERF2, NHSL1, NHSL3, NIBAN1, NIBAN2, NID1, NID2, NIPAL1, NIPAL2, NIPAL3, NIPAL4, NIPSNAP2, NISCH, NLRC5, NMI, NNT, NOCT, NOD2, NOP53, NOSIP, NPAS2, NPDC1, NR1D2, NR1H3, NR2F2, NR2F6, NR3C2, NRBF2, NREP, NRIP1, NRP2, NT5C3A, NT5DC2, NT5E, NTN1, NTN4, NTRK2, NUAK2, NUB1, NUCB2, NUDCD1, NUDT1, NUDT16, NUDT19, NUDT4, NUPR1, NUSAP1, NYNRIN, OAS1, OAS2, OAS3, OASL, OAT, OBSCN, OBSL1, OCIAD2, OCLN, ODC1, ODF2L, OGFRL1, OLFML2B, OPHN1, OPLAH, ORAI2, OSBPL1A, OSBPL3, OSR1, OSTM1, OXCT1, OXR1, P2RY1, P2RY2, P3H1, P4HA1, P4HA2, PABPC1, PACSIN3, PADI2, PAG1, PAIP2B, PAK4, PALMD, PALS1, PANX1, PAPLN, PARD3, PARD3B, PARM1, PARP10, PARP12, PARP14, PARP9, PARVG, PATJ, PAX9, PBX1, PCBD1, PCCA, PCDH1, PCDH18, PCM1, PCNA, PCSK5, PCYOX1, PDCD1LG2, PDCD4, PDE4B, PDE4D, PDE5A, PDE7A, PDK1, PDK2, PDK4, PDLIM2, PDLIM3, PDLIM5, PDLIM7, PDP1, PDPN, PDZD2, PDZD8, PDZRN3, PEBP1, PELI2, PER1, PER2, PER3, PEX1, PFKM, PFN1, PGAP3, PGAP4, PGD, PGGHG, PGM1, PGS1, PHACTR2, PHACTR4, PHF10, PHGDH, PHKA1, PHKB, PHLDA1, PHLDB2, PHLDB3, PHLPP1, PHYH, PI15, PI16, PI3, PIAS2, PID1, PIEZO1, PIGN, PIK3AP1, PIK3CD, PIK3CG, PIK3R1, PIK3R3, PIK3R5, PILRA, PIM2, PINK1, PITPNA, PITPNM3, PITX1, PKM, PKP4, PLA2G12A, PLA2G2A, PLA2G4A, PLA2G6, PLA2G7, PLA2R1, PLAAT3, PLAGL1, PLAU, PLAUR, PLCB1, PLCB2, PLCB4, PLCE1, PLCG2, PLD1, PLEK, PLEK2, PLEKHA1, PLEKHA5, PLEKHA6, PLEKHA7, PLEKHG2, PLEKHG6, PLEKHH2, PLEKHH3, PLEKHO1, PLGRKT, PLIN4, PLOD1, PLOD2, PLOD3, PLPP3, PLSCR1, PLSCR4, PLXNA1, PLXNA2, PLXNB1, PLXNC1, PM20D2, PMEPA1, PML, PMVK, PNP, PNPLA2, PODN, POF1B, POLA2, POLD1, POLE4, POLR2G, POMP, POP1, POSTN, PPARA, PPARGC1A, PPDPF, PPFIBP2, PPIC, PPIF, PPL, PPM1L, PPP1CB, PPP1R12B, PPP1R13B, PPP1R14C, PPP1R16B, PPP1R3C, PPP2R5A, PRADC1, PRAG1, PRC1, PRDX2, PRDX6, PRELP, PREPL, PREX1, PREX2, PRF1, PRICKLE2, PRIM2, PRKAR2A, PRKCB, PRKG1, PRKX, PRMT3, PRNP, PROCR, PROS1, PRPF4, PRPSAP1, PRSS27, PRUNE2, PSD3, PSMA4, PSMA5, PSMA7, PSMB10, PSMB2, PSMB3, PSMB7, PSMB8, PSMB9, PSME2, PSTPIP1, PSTPIP2, PTAFR, PTGDS, PTGER3, PTGES, PTGFR, PTGIS, PTGR1, PTGR3, PTGS1, PTHLH, PTK2B, PTK6, PTK7, PTN, PTPN12, PTPN2, PTPN21, PTPN22, PTPN3, PTPN6, PTPN7, PTPRC, PTPRCAP, PTPRE, PTPRF, PTPRJ, PTPRK, PTPRS, PTPRZ1, PXDN, PYCARD, QSOX2, RAB11A, RAB11FIP1, RAB15, RAB25, RAB27B, RAB29, RAB31, RAB3D, RAB4A, RAB5B, RAB8B, RAC2, RACGAP1, RALGAPA1, RALGAPA2, RANBP1, RANBP9, RAP1B, RAPGEF3, RAPGEFL1, RARG, RASAL1, RASAL2, RASAL3, RASD1, RASGRP1, RASSF4, RAVER2, RBL1, RBM47, RBMS3, RBP1, RBPMS, RCAN2, RCC1, RECK, RECQL, RELB, RESF1, RETSAT, REV3L, RFFL, RFLNB, RFTN1, RFWD3, RFX2, RGMA, RGMB, RGS1, RGS19, RGS3, RGS5, RHBDF2, RHCG, RHOJ, RHOU, RHOV, RIGI, RIOX2, RIPK2, RIPK4, RIPOR2, RMND5A, RMND5B, RNASE6, RNF103, RNF141, RNF149, RNF150, RNF170, RNF19B, RNF213, ROR2, RORA, RORC, RPS23, RPS6KA1, RPS6KA2, RPS6KA4, RPS6KA5, RRAGD, RRM2, RSAD2, RSPH3, RTP4, RUNX1, RUNX2, RUNX3, RUSC2, RUVBL1, RYR1, RYR3, S100A14, S100A16, S100A7A, S100P, SACK1D, SACK1F, SAMD9L, SAMSN1, SAR1B, SASH1, SASH3, SAT1, SATB1, SBNO2, SCAP, SCARA3, SCARA5, SCEL, SCNN1A, SCNN1B, SCP2, SCRIB, SDK2, SDR16C5, SEC61G, SECISBP2L, SELENBP1, SELENOP, SELL, SELPLG, SEMA3C, SEMA3F, SEMA3G, SEMA6A, SEMA7A, SEPTIN6, SERPINA1, SERPINB1, SERPINB13, SERPINB7, SERPINB9, SERPINE1, SERPINE2, SERPINH1, SESN1, SETBP1, SETD7, SFMBT1, SFMBT2, SFRP1, SFXN3, SGCD, SGCE, SGMS2, SGPP1, SGPP2, SH2D4A, SH3BGRL2, SH3BP2, SH3D19, SH3GL1, SH3KBP1, SH3PXD2B, SH3RF1, SH3RF2, SH3TC1, SH3YL1, SHC1, SHFL, SHMT1, SHROOM3, SHROOM4, SIAE, SIK2, SIPA1, SIRPA, SIRT2, SKAP2, SKIL, SLA, SLAMF7, SLAMF8, SLC11A1, SLC11A2, SLC15A3, SLC15A4, SLC16A1, SLC16A3, SLC16A6, SLC16A7, SLC16A9, SLC17A5, SLC18A2, SLC19A2, SLC20A1, SLC22A3, SLC22A5, SLC25A23, SLC25A24, SLC25A4, SLC26A2, SLC28A3, SLC2A1, SLC2A3, SLC2A4RG, SLC2A9, SLC35A3, SLC35C1, SLC37A1, SLC38A7, SLC3A2, SLC43A2, SLC44A2, SLC48A1, SLC52A2, SLC75A1, SLC7A11, SLC7A2, SLC7A7, SLC7A8, SLC9A9, SLCO2A1, SLFN11, SLFN5, SLIT2, SLIT3, SLK, SLURP1, SMAD7, SMAD9, SMAP2, SMARCA1, SMARCA2, SMDT1, SMIM14, SMIM19, SMO, SMOC2, SMPD2, SMTN, SNAI2, SNED1, SNRPB, SNRPG, SNTA1, SNTB1, SNX21, SNX24, SNX9, SOCS6, SOD3, SORBS1, SORBS2, SORBS3, SORT1, SOX13, SP100, SP110, SP140, SP140L, SPAG5, SPARC, SPARCL1, SPHK1, SPI1, SPINK5, SPINK7, SPINT1, SPNS2, SPOCK2, SPP1, SPRR1A, SPRR2G, SPRR3, SPRY1, SPRY2, SPRY4, SPTB, SPTBN2, SREBF2, SRGN, SRPX, SSBP2, ST3GAL2, ST3GAL4, ST3GAL5, ST8SIA4, STAP2, STARD3NL, STARD9, STAT1, STAT2, STAU2, STING1, STK10, STK17A, STK17B, STK39, STK4, STK40, STMN1, STN1, STOX2, STRBP, STRN, STXBP5, SUB1, SUCLG2, SUCO, SULF1, SULF2, SULT2B1, SUMF1, SUSD4, SVEP1, SVIL, SVIP, SYK, SYNE1, SYNGR1, SYNM, SYNPO2, SYTL1, SYTL4, TAB3, TACC2, TACC3, TACSTD2, TAGAP, TANC2, TANK, TAP1, TAPT1, TBC1D2, TBX15, TC2N, TCEA3, TCEAL9, TCIM, TCIRG1, TCOF1, TCP11L2, TDRD3, TDRD7, TECR, TEK, TENM2, TENM3, TENT5A, TENT5B, TEP1, TFCP2L1, TFDP2, TFEC, TFPI, TFRC, TGFB1, TGFB3, TGFBI, TGFBR3, TGIF1, TGM1, TGM2, TGM3, TGM5, THBS2, THBS4, THEMIS2, THRA, THRB, THSD1, THSD4, THY1, TIFA, TIGAR, TIGIT, TIMELESS, TIMP3, TJP1, TK1, TK2, TLE2, TLE5, TLR1, TLR2, TLR8, TM7SF2, TM7SF3, TMC6, TMC8, TMED3, TMEM109, TMEM120A, TMEM131L, TMEM132A, TMEM168, TMEM184A, TMEM229B, TMEM254, TMEM40, TMEM45A, TMEM45B, TMEM47, TMEM51, TMEM59, TMEM86A, TMEM98, TMOD3, TMPRSS11A, TMPRSS11D, TMPRSS11E, TMSB10, TMSB4X, TMT1A, TMTC2, TMX4, TNC, TNFAIP3, TNFAIP6, TNFAIP8, TNFRSF10B, TNFRSF12A, TNFRSF19, TNFRSF1B, TNFSF10, TNFSF13B, TNRC6C, TNS1, TNS2, TNS3, TNXB, TOB1, TOM1L2, TONSL, TOP2A, TOR1A, TP53INP2, TPBG, TPCN1, TPD52, TPD52L1, TPM2, TPRG1, TPSAB1, TPST2, TPX2, TRAF1, TRAF3IP3, TRAK1, TRAK2, TRAM2, TRANK1, TRIM14, TRIM16, TRIM2, TRIM21, TRIM22, TRIM24, TRIM29, TRIM5, TRIM69, TRIP10, TRPM2, TRPS1, TRPV2, TSHZ1, TSHZ2, TSHZ3, TSPAN15, TSPAN3, TSPAN6, TSPO, TSPYL1, TST, TTC22, TTC28, TTC39A, TTC39B, TTC9, TTLL12, TTN, TTPAL, TTYH3, TUBA1B, TYMP, TYROBP, UACA, UAP1, UBASH3B, UBE2L6, UBE2S, UBL3, UBXN6, UHRF1, ULK3, UNC119, UNC13B, UNC13D, USB1, USF1, USP13, USP46, USP53, USP54, USP6NL, VAC14, VAMP2, VASN, VAT1, VAV1, VAV2, VAV3, VDR, VEGFC, VMP1, VPS13D, VPS37B, VPS4A, VPS4B, VSIG10, VSIG10L, VSTM4, VWA5A, WARS1, WAS, WASF2, WDR76, WEE1, WIPF1, WLS, WNK1, WSB1, WWC1, XAF1, XPR1, XYLT1, YBX3, YEATS2, YOD1, ZBP1, ZBTB10, ZBTB16, ZBTB20, ZBTB4, ZBTB44, ZBTB47, ZBTB7C, ZC3H12A, ZC3H6, ZCCHC24, ZDHHC2, ZDHHC3, ZHX1, ZMYND11, ZNF106, ZNF134, ZNF185, ZNF268, ZNF281, ZNF331, ZNF33A, ZNF395, ZNF426, ZNF431, ZNF462, ZNF469, ZNF506, ZNF507, ZNF512B, ZNF521, ZNF618, ZNF652, ZNF664, ZNF704, ZNF708, ZNF750, ZNF875, ZNF91, ZNFX1, ZNRF3
Column: pone.0183606.s002.xlsx-D-Table_D_Genes_with_deregulated_expression_with_log₂_fold_change_CPM_values_in_each_sample_and_average_fold_change_red_font_gene_mentioned_in_text

Genes (41): ACACB, ACAD8, ACADM, ACADS, ACADSB, ACADVL, ACAT1, ACOT9, ACOX1, ATPAF1, BAK1, BAX, BID, CASP8, COQ8A, COX7A1, ETFDH, HADH, MAOA, MAOB, MIPEP, MLYCD, MPC1, MPC2, MT-ATP6, MT-CYB, MT-ND1, MT-ND3, NDUFS1, NIPSNAP2, NNT, PCCA, PDK1, PDK4, PDP1, PINK1, SLC25A23, SLC25A4, SMDT1, SUCLG2, TK2
Column: pone.0183606.s002.xlsx-E-Table_E_Validation_of_expression_of_37_nuclear_and_4_mitochondrial_DNA_encoded_genes_in_a_different_set_of_10_oral_cancer_tissues_by_RT-PCR_SYBR_green_method

Genes (32): ASF1B, ASPM, BIRC5, BUB1B, CD47, CDC20, CDCA3, CDCA8, CDK1, CDKN3, CENPF, CENPM, CEP55, DLGAP5, DTL, FOXM1, KIF11, KIF20A, MCM10, NUSAP1, ORC6, PBK, PCLAF, PLK1, PRC1, PTTG1, RAD51, RAD54L, RRM2, SKA1, TK1, TOP2A
Column: pone.0183606.s002.xlsx-F-Table_F_Correlation_between_FPKM_values_of_CD47_and_31_proliferation_marker_genes_with_FDR_corrected_pvalues

Genes (39): ACTN1, BIRC3, COL27A1, COL4A1, COL4A2, COL5A1, COL5A2, COL5A3, DOCK1, ERBB2, FLNC, FN1, ITGA1, ITGA3, ITGA4, ITGA5, ITGA6, ITGA7, ITGA9, ITGAV, LAMA2, LAMA3, LAMB1, LAMC2, MAPK3, PARVG, PIK3CD, PIK3R1, PPP1R12B, RAC2, SHC1, SPP1, THBS2, THBS4, TNC, TNXB, VAV1, VAV2, VEGFC
Column: pone.0183606.s002.xlsx-G-Table_G_Differentially_expressed_genes_in_cell_adhesion_and_related_pathways_with_average_fold_change

Genes (33): ANK2, ARHGEF1, CTSL, ERBB2, ERBB3, FLNC, FN1, FZD4, FZD7, GPC3, HCLS1, IGF2, ITGA5, ITGAV, MAPK3, MMP10, MMP12, MMP9, MSN, PDCD4, PIK3CD, PIK3R1, PLAU, PLAUR, PLCE1, PLCG2, PPP1R12B, PTPN6, SMO, TGFB1, TIMP3, TLR2, VAV2
Column: pone.0183606.s002.xlsx-G-Unnamed_2

Genes (35): ADAM10, ADAM12, ADAM19, ADAM8, ADAMTS12, ADAMTS2, CD2, CD274, CD276, CD34, CD40, CD6, CD86, CDH3, CLDN4, CLDN7, HLA-A, HLA-B, HLA-C, HLA-DQA1, HLA-DRA, HLA-F, ITGA4, ITGA6, ITGA9, ITGAL, ITGAV, ITGB2, JAM2, NEO1, OCLN, PDCD1LG2, PTPRC, SELL, TIGIT
Column: pone.0183606.s002.xlsx-G-Unnamed_4

Genes (27): AGRN, CD36, COL27A1, COL4A1, COL4A2, COL5A1, COL5A2, COL5A3, DAG1, FN1, ITGA1, ITGA3, ITGA4, ITGA5, ITGA6, ITGA7, ITGA9, ITGAV, LAMA2, LAMA3, LAMB1, LAMC2, SPP1, THBS2, THBS4, TNC, TNXB
Column: pone.0183606.s002.xlsx-G-Unnamed_6

Genes (55): ABCC4, ACADVL, ACAT1, AGL, AKAP12, CCR1, CEMIP2, CIPC, CNN3, CRY2, DMD, DNMT1, DYNLL2, DYRK1B, FANCI, FSCN1, FYCO1, GRB10, H3C10, IRS2, KAT2B, KIF21A, MAN1C1, NFIA, NISCH, NT5DC2, PCCA, PDCD4, PDZD8, PGD, PITPNA, PLAU, PLOD1, PPM1L, PRUNE2, PSMB2, PTPN7, RAB31, RECK, RFWD3, RGMB, SECISBP2L, SERPINE2, SIK2, SIRT2, SNAI2, SOD3, TMEM168, TOM1L2, TRIP10, TUBA1B, VPS4A, ZBTB4, ZNF507, ZNFX1
Column: pone.0183606.s002.xlsx-H-Unnamed_1

Genes (12): KLF9, MEIS1, NFIB, RGS3, RUNX2, SLC16A1, SPRY2, STK40, TGFBR3, TIMP3, TRIM2, WEE1
Column: pone.0183606.s002.xlsx-H-Unnamed_3

Genes (10): CCNF, CMTM4, CXCL12, IRS1, KIAA1671, LRP6, MT-ND1, MT-ND2, PHF10, RAB5B
Column: pone.0183606.s002.xlsx-H-Unnamed_5

Genes (16): ANO1, CAMKK2, CFAP45, EEA1, FAM25C, G0S2, GBP4, KANSL1, MASP1, MYO18A, PFKFB3, RPL13A, SFN, SRGAP2B, TLK2, TRB
Column: pone.0183606.s002.xlsx-J-Unnamed_7

Genes (14): ANXA8L1, ARL17A, C1R, DPM2, FRY, GBP7, KRT6B, KRT6C, MCF2L, PLAAT3, SRGAP2, VSIG8, ZMIZ2, ZNF383
Column: pone.0183606.s002.xlsx-J-Unnamed_8

Genes (7): ANO1, CAMKK2, EEA1, G0S2, MASP1, MYO18A, SFN
Column: pone.0183606.s002.xlsx-L-Unnamed_1

Genes (7): C1R, DPM2, KRT6B, KRT6C, PLAAT3, ZMIZ2, ZNF383
Column: pone.0183606.s002.xlsx-L-Unnamed_2

Genes (48): ADA, BIRC3, CD274, CENPE, CMPK1, CXCR4, DCK, DNMT1, FCGR2A, FCGR3A, GSR, HDAC5, HPRT1, IFNAR2, IL2RA, IL2RB, ISG15, ITGA4, JAK3, LCK, MMP12, MMP3, MMP9, NCOA1, PIK3CD, POLA2, POLE4, PPARA, PSMA4, PSMA5, PSMB10, PSMB2, PSMB3, PSMB7, PSMB8, PSMB9, PSME2, PTGS1, PTK2B, RARG, RRM2, TGFB1, TLR8, TNFRSF10B, TNFSF13B, TOP2A, VDR, VEGFC
Column: pone.0183606.s002.xlsx-M-Table_M_Deregulated_expression_of_target_genes_in_fold_change_known_drugs_for_target_genes_and_protein_expression_in_HNSCC_samples_from_Human_Protein_Atlas

Paper: PMC5590820
